Source: Rummagene, which extracts columns of genes from supplementary tables. Genes are given as human symbols even where the study used another organism, and not in the table's order.

Genes (6): GPANK1, C6orf47, CLIC1, BAG6, MSH5, PRB3
Column: 12906_2025_5166_MOESM1_ESM.docx-1-No

Paper: PMC12642084
